Source: Rummagene, which extracts columns of genes from supplementary tables. Genes are given as human symbols even where the study used another organism, and not in the table's order.

Genes (15): FXN, ATXN1, ATXN7, ATN1, DMPK, HTT, AR, TBP, FMR1, ATXN2, C9orf72, CACNA1A, PPP2R2B, ATXN3, NOTCH2NLC
Column: 41591_2024_3190_MOESM2_ESM.xlsx-TableS3-Table_S3_PCR_and_EH_sizes_for_comparison_assessment_EH_sizes_were_corrected_after_visual_inspection

Genes (14): PPP2R2B, HTT, ATXN3, ATN1, ATXN1, TBP, CACNA1A, JPH3, C9orf72, ATXN2, NOTCH2NLC, DMPK, FXN, ATXN7
Column: 41591_2024_3190_MOESM2_ESM.xlsx-TableS5-Unnamed_1

Genes (12): HTT, ATXN7, CACNA1A, NOTCH2NLC, ATXN2, JPH3, TBP, DMPK, ATN1, AR, ATXN1, C9orf72
Column: 41591_2024_3190_MOESM2_ESM.xlsx-TableS9-Unnamed_1

Genes (16): JPH3, ATXN1, ATXN2, FXN, HTT, C9orf72, RFC1, CACNA1A, PPP2R2B, ATXN7, ATXN3, AR, DMPK, NOTCH2NLC, TBP, ATN1
Column: 41591_2024_3190_MOESM2_ESM.xlsx-TableS18-Unnamed_1; 41591_2024_3190_MOESM2_ESM.xlsx-TableS19-Unnamed_8

Genes (15): ATXN2, AR, RFC1, C9orf72, PPP2R2B, ATXN3, ATXN1, CACNA1A, FXN, ATXN7, ATN1, DMPK, HTT, TBP, JPH3
Column: 41591_2024_3190_MOESM2_ESM.xlsx-TableS19-Unnamed_1

Genes (10): TBP, ATXN1, ATXN2, CACNA1A, ATN1, AR, ATXN7, HTT, JPH3, DMPK
Column: 41591_2024_3190_MOESM2_ESM.xlsx-TableS20-Table_S20_Frequency_of_intermediate_and_pathogenic_alleles_of_REDs_used_for_the_correlation_analysis_Fig_5B

Genes (5): GIPC1, ATXN10, FMR1, DIP2B, LRP12
Column: 41591_2024_3190_MOESM2_ESM.xlsx-TableS21-Unnamed_9

Genes (21): PPP2R2B, FXN, ATXN1, TBP, GIPC1, ATN1, DIP2B, JPH3, CACNA1A, RFC1, DMPK, FMR1, C9orf72, HTT, NOTCH2NLC, ATXN3, AR, ATXN2, ATXN7, ATXN10, LRP12
Column: 41591_2024_3190_MOESM2_ESM.xlsx-TableS22-Table_S22_Percentiles_0_98_0_99_and_0_999_after_visual_inspection_across_genes_in_the_1K_GP3_cohort; 41591_2024_3190_MOESM2_ESM.xlsx-TableS24-Table_S24_Curated_coordinates_for_json_files_used_for_genotyping_with_Expansion_Hunter_EH_v3_2_2

Paper: PMC11564083
